Source: Rummagene, which extracts columns of genes from supplementary tables. Genes are given as human symbols even where the study used another organism, and not in the table's order.

Genes (5): PKP2, JUP, DSP, DSC2, DSG2
Column: fphys-11-568535.nxml--Gene
Caption: To date, many genes have been associated with the disease, although some very rarely. **Tables 1**  Desmosomal genes associated to ACDSPPKP2DSG2DSC2JUP

Genes (8): DSG2, PLN, PKP2, STRN, B3GNT3, LMNA, DSP, JUP
Column: fphys-11-568535.nxml--Phenotype
Caption: To date, many genes have been associated with the disease, although some very rarely. **Tables 1**  Desmosomal genes associated to ACDSPPKP2DSG2DSC2JUP

Paper: PMC7689294
